Source: Rummagene, which extracts columns of genes from supplementary tables. Genes are given as human symbols even where the study used another organism, and not in the table's order.

Genes (22): NLRC3, STAT3, TLR9, TLR5, TNFRSF1A, TNFRSF1B, REL, IL6, CTSL, CTSD, IL18, TLR2, CTSS, TRAF6, MYD88, TLR8, IRAK1, IL10, IL7, TLR7, CSF1R, NLRX1
Column: 10695_2021_Article_999.nxml--Unnamed_0
Caption: (cell markers and pro-inflammatory and anti-inflammatory proteins) according to their percentages of identity (Table **3**)  Protein prediction analysis between gilthead seabream (Sparus aurata) and Larimichthys crocea ordered from the highest to the lowest identityCell markerCSF1RPHOX22MHC-IIPro-inflammatory proteinsSTAT3TRAF6TLR2TNF-αIκBKGMYD88RelANF-κB1C-RelRelBTNFRSF1ATLR5TLR7IRAK1TLR8IL-1βTLR13TNFRSF1BIL-7IL-18IL-6IL-8TLR9Anti-inflammatory proteinsCTSDnAChRα7NLRC3NLRX1CTSSCTSLBChEIL-10TGF-βNLRC5 Iso 1NLRC5 Iso 2

Paper: PMC8478728
